Paper: PMC9153011 (part 2 of 3)
Gene lists read by software from the paper's tables and supplementary files (Rummagene). Names were converted to human gene symbols, whatever the organism studied; row order is not kept.

Column: advancesADV2021005360-suppl1.xlsx-TRI-FDR_0_05_UP_n_820
Caption: Click here for additional data file
Genes (717): A4GALT, ABCB6, ABCG2, ACHE, ACKR1, ACP1, ACP5, ACSL6, ACTR10, ADH5, ADIPOR1, AGBL5, AHSP, AIDA, AK1, AK6, AKAP19, ALAS2, ALDH5A1, ALKBH7, ANAPC15, ANK1, ANKH, ANKRD9, ANP32B, ANXA1, ANXA3, AP2S1, APOBEC2, AQP1, ARG1, ARHGEF12, ARL4A, ARL6IP1, ASNSD1, ATOSB, ATP1B2, ATP5F1C, ATP5F1E, ATP5ME, ATP5MF, ATP5MG, ATP5MJ, ATP5MK, ATP5PB, ATP5PF, ATP5PO, ATP6V1D, B4GALT3, BABAM1, BAG1, BATF, BBOF1, BCAM, BCL2A1, BCL2L1, BIRC2, BLVRB, BNIP3L, BOLA2, BOLA3, BPGM, BRK1, BSG, BTF3, C19orf53, C1orf116, C4B, C9orf40, CA1, CA2, CA8, CAMP, CAPN12, CARM1, CCDC124, CCDC157, CCDC167, CCDC18, CCDC66, CCL3L1, CCNDBP1, CCNG1, CCT2, CD177, CD3D, CD48, CD52, CDC34, CDC42BPA, CDK8, CEBPZ, CELF3, CENPK, CENPS-CORT, CETN2, CFAP36, CFDP1, CHCHD2, CHPT1, CISD2, CKLF, CLDND1, CLIC2, CMAS, CMBL, CNIH3, CNPPD1, COA8, COMMD6, COMMD8, COPS2, COPS3, COPS4, COX14, COX20, COX6A1, COX6B1, COX6C, COX7A2, COX7B, COX7C, COXFA4, CR1L, CRB1, CRBN, CREG1, CRYM, CST7, CSTA, CTNNAL1, CTSE, CTXN1, CUL4A, CUTC, CYB5A, CYSTM1, DBI, DCAF10, DCAF12, DCAF13, DCTN6, DCUN1D1, DEPP1, DHX29, DMTN, DNAJA4, DNAJC6, DPCD, DPM1, DPM2, DPY30, DSEL, DYNLL1, DYRK3, E2F2, EBAG9, ECSIT, EEF1B2, EEF1D, EEF1E1, EID1, EIF2A, EIF2AK1, EIF3E, EIF3J, ELL2, ELOB, ELOF1, EMC3, EPB41, EPB42, ERFE, ERH, ETFA, FAH, FAM117A, FAM204A, FAM20B, FANK1, FAU, FAXDC2, FBXO7, FBXO9, FECH, FGFR1OP2, FHL2, FIS1, FKBP1B, FKBP8, FLCN, FOXO3, FOXO4, FRMD4A, FUNDC2, FZD5, GABARAPL2, GAD1, GADD45A, GADD45GIP1, GATA1, GCLC, GDE1, GDF15, GET3, GFOD2, GFUS, GHITM, GID4, GIMAP7, GLRX3, GLRX5, GMFG, GMPR, GNA12, GNAS, GPR171, GPR183, GPX1, GPX4, GRINA, GSKIP, GSPT1, GTF3A, GUK1, GYPA, GYPB, GYPC, GYPE, H2AC25, H2AJ, HACD1, HAGH, HAT1, HAUS1, HAX1, HBA1, HBA2, HBB, HBD, HBE1, HBG2, HBM, HBQ1, HBS1L, HCFC1R1, HDGF, HEMGN, HEPACAM2, HES6, HIGD1A, HINT1, HK1, HMBS, HMGB2, HP, HPGD, HPS1, HSP90AA1, HSPB1, HSPE1, IAH1, IDI1, IFI27, IFI27L2, IFIT1B, IFRD2, IFT20, IFT52, IFT57, IGBP1, IGF2, IGF2BP2, IL40, ISCA1, ISCU, ITLN1, JAZF1, JCHAIN, JTB, KANK2, KAT2B, KCNH2, KEL, KLF1, KRCC1, KRT1, LAMTOR3, LAMTOR5, LANCL3, LARP7, LGALS3, LRRC2, LSM1, LSM3, LYL1, LZTFL1, MACO1, MAF1, MAOA, MAP2K3, MAP4K5, MBNL3, MCEMP1, MCOLN1, MCTS1, MCUR1, MDH1, METRN, METTL5, METTL9, MFSD2B, MICALL2, MIMS2, MKRN1, MMP24OS, MOSPD1, MPC2, MPP1, MRC2, MRPL13, MRPL14, MRPL22, MRPL27, MRPL32, MRPL40, MRPL47, MRPL51, MRPS15, MRPS18C, MRPS22, MRPS33, MSI2, MXD4, MXI1, MYG1, MYL4, MYL6, MZT2A, MZT2B, NAA38, NACA, NAP1L4, NCOA4, NDUFA1, NDUFA13, NDUFA2, NDUFA5, NDUFA6, NDUFAF3, NDUFAF8, NDUFB2, NDUFB3, NDUFB7, NDUFB8, NDUFC1, NDUFS4, NDUFS5, NDUFV2, NEDD4L, NEK1, NENF, NFIX, NGRN, NIFK, NME1, NME4, NOP58, NPIPB2, NRARP, NSA2, NSMCE2, NSUN3, NTAN1, NUDT1, NUDT4, NUDT4B, OAT, OAZ1, OAZ3, ODAD4, OLA1, OPA1, OPLAH, OPTN, OR2T33, OR2T8, OR2W3, ORMDL3, OSBP2, OSBPL6, OST4, PA2G4, PAGE2, PAGE2B, PAQR9, PARK7, PBX1, PCGF5, PCMT1, PCSK1N, PCTP, PDCD10, PDE2A, PEX2, PFDN4, PFDN5, PGF, PGM2L1, PHF5A, PHOSPHO1, PIK3R2, PIM1, PINK1, PIP5K1B, PITHD1, PLGRKT, PNP, POC1B, POLE4, POLL, POLR1D, POLR2J, POLR2K, POP7, PPA1, PPIA, PPIG, PPM1A, PPME1, PPOX, PRDX1, PRDX2, PRDX5, PRDX6, PRPF18, PRR5, PSMA2, PSMA3, PSMA6, PSMB6, PSMC2, PSMC6, PSMD9, PSME4, PSMF1, PTMS, PTPRF, PTRHD1, PTTG1, PYURF, R3HDM4, RAB2B, RAB3IL1, RAB3IP, RAB6B, RAD23A, RANBP10, RBM34, RBM38, RBX1, RETN, REXO2, RFESD, RGCC, RGS10, RGS6, RHAG, RHCE, RHD, RIDA, RILP, RIOK2, RIOK3, RIPOR3, RLIG1, RNF10, RNF11, RNF123, RNF14, RNF182, RNF187, ROGDI, ROMO1, RPA3, RPF1, RPIA, RPL11, RPL12, RPL17, RPL21, RPL23, RPL24, RPL26, RPL26L1, RPL27, RPL27A, RPL30, RPL31, RPL32, RPL35, RPL35A, RPL36A, RPL36AL, RPL37, RPL39, RPL41, RPL5, RPL6, RPL7, RPL9, RPLP0, RPLP1, RPS10, RPS11, RPS12, RPS14, RPS15, RPS15A, RPS17, RPS18, RPS20, RPS21, RPS23, RPS24, RPS25, RPS27, RPS27A, RPS29, RPS3A, RPS7, RPS8, RPS9, RPSA2, RRAGB, RSL24D1, RTRAF, RUNDC3A, RWDD1, S100A12, S100A8, SACK1A, SAMSN1, SARNP, SCOC, SEC11C, SEC14L4, SEC62, SELENBP1, SELENOH, SELENOK, SERF2, SERPINB10, SERPINI1, SESN3, SF3B6, SFRP2, SGIP1, SHISA7, SHLD1, SIAH2, SKP1, SLC14A1, SLC16A1, SLC1A2, SLC1A5, SLC22A23, SLC25A37, SLC25A39, SLC2A1, SLC2A4, SLC43A1, SLC4A1, SLC6A19, SLC6A8, SLC6A9, SLC7A5, SLF1, SMIM10L1, SMIM24, SMIM30, SMIM5, SMOX, SNCA, SNRPD2, SNRPE, SNRPG, SNX3, SNX4, SOD1, SOX6, SPTA1, SPTB, SRP14, SRRD, SRSF8, ST13, ST6GALNAC4, STK11, STK16, STK17A, STMP1, STOML2, STRADB, STX8, SUB1, SUCLA2, SVBP, SVIP, TAL1, TANGO2, TAX1BP1, TBC1D22B, TBC1D3G, TBCA, TBCEL, TCEA1, TCP11L2, TENT5C, TERF2IP, TESC, TFDP1, TFR2, TGM2, THEM5, THOC7, TIMM17B, TIMM8B, TK1, TLCD4, TM7SF2, TMA7, TMC5, TMCC2, TMEM126A, TMEM14B, TMEM14C, TMEM158, TMEM183A, TMEM245, TMEM256, TMEM258, TMEM267, TMEM63B, TMEM86B, TMOD1, TMSB10, TNNT1, TNXB, TOMM5, TOMM6, TOMM7, TPGS1, TPGS2, TPM1, TPT1, TRAK2, TRAPPC5, TRAT1, TRIM10, TRIM15, TRIM58, TROAP, TSNAXIP1, TSPAN5, TSPAN7, TSPO2, TUBG1, TXN, TXNDC17, UBA52, UBAC1, UBB, UBE2B, UBE2F, UBE2H, UBE2O, UBE2V1, UBL5, UBL7, UBXN10, UBXN6, UCHL3, UFC1, UQCR11, UQCRB, UQCRC2, UQCRH, UQCRHL, UQCRQ, UROD, USP12, VAT1L, VBP1, VCF1, VCF2, VNN1, VSTM2L, VTI1B, WDR26, WDR45, XK, XPO7, YBX3, YIPF2, YIPF6, YOD1, YPEL4, ZC3H15, ZDHHC2, ZDHHC3, ZFAND4, ZMAT2, ZNF23, ZNF346, ZNF653, ZNHIT1

Column: advancesADV2021005360-suppl1.xlsx-TRI-FDR_0_05_DOWN_n_203
Caption: Click here for additional data file
Genes (185): ACTN4, AKT1, ANTXR2, AOC2, AOC3, ARHGAP17, ARHGAP21, ARHGAP25, ARHGAP26, ARID1A, ARSB, ATG2A, AVIL, BAZ2A, BICD2, BICDL2, C10orf105, C3orf62, CASS4, CCDC88B, CD101, CD4, CDK19, CDK5RAP3, CDKL5, CELF2, CHI3L1, CIITA, CLCN4, CLIC3, CNOT3, CNTNAP2, CREBBP, CTBP2, DAAM2, DAPK1, DDX11, DENND4B, DGLUCY, DHX8, DOCK2, DOCK5, DOCK8, DSP, DTX4, ELAPOR1, EP300, EPHB1, ERBB2, EXTL3, FADS2, FAM53B, FBRS, FCER2, FCGR3A, FLNA, FRY, GABBR1, GGA3, GLG1, GPR162, GSE1, GSK3B, HAL, HCFC1, HIRA, HK2, HLA-DOB, HNRNPUL2, HSPA5, IGF2R, IL13RA1, IL2RB, INTS3, ISL2, ITGA5, ITPR1, JAK1, JARID2, JUP, KAT6A, KCNC3, KDM6B, KLHL21, KMT2D, LARGE1, LPAR2, MANBA, MAST3, MEF2C, MEF2D, MID1IP1, MLC1, MPZL1, MSN, MT-ND5, MTCL2, MYH9, MYO1E, MYO9B, NACC2, NCOR2, NEDD9, NFIC, NHERF1, NHS, NHSL2, NLGN3, NLRP1, NOTCH1, NSD1, NUAK2, NUP93, PARP4, PELI1, PGGHG, PHLPP1, PIK3CG, PIK3R5, PLD4, PLEKHG3, PLXDC2, PLXNA2, PLXND1, POLR2A, PRF1, PRR14L, PRRG4, PTGDS, RAF1, RAPGEF1, RASSF5, RBMS2, RCOR1, RERE, RTN1, SAP25, SCRN1, SDK2, SEMA4D, SETD1B, SIK1, SIPA1L1, SLC6A6, SMAP2, SNX27, SPATA2, SPEN, SPON2, SRRM2, SSH2, SULF2, SUSD6, SVIL, TAF15, TAGAP, TAGLN, TGFBR2, TGOLN2, THBD, TIAM1, TIGD3, TJP2, TLN1, TMCC1, TMCC3, TMEM131, TMTC1, TNFRSF21, TNRC18, TP53INP2, TPST1, TRAPPC9, UBN1, UPF1, USP19, VAV2, WDFY4, WLS, WWC3, ZC3H4, ZMIZ1, ZNF618, ZNF652, ZSWIM8

Column: advancesADV2021005360-suppl1.xlsx-TRI-FDR_0_05_ALL_n_1023
Caption: Click here for additional data file
Genes (902): A4GALT, ABCB6, ABCG2, ACHE, ACKR1, ACP1, ACP5, ACSL6, ACTN4, ACTR10, ADH5, ADIPOR1, AGBL5, AHSP, AIDA, AK1, AK6, AKAP19, AKT1, ALAS2, ALDH5A1, ALKBH7, ANAPC15, ANK1, ANKH, ANKRD9, ANP32B, ANTXR2, ANXA1, ANXA3, AOC2, AOC3, AP2S1, APOBEC2, AQP1, ARG1, ARHGAP17, ARHGAP21, ARHGAP25, ARHGAP26, ARHGEF12, ARID1A, ARL4A, ARL6IP1, ARSB, ASNSD1, ATG2A, ATOSB, ATP1B2, ATP5F1C, ATP5F1E, ATP5ME, ATP5MF, ATP5MG, ATP5MJ, ATP5MK, ATP5PB, ATP5PF, ATP5PO, ATP6V1D, AVIL, B4GALT3, BABAM1, BAG1, BATF, BAZ2A, BBOF1, BCAM, BCL2A1, BCL2L1, BICD2, BICDL2, BIRC2, BLVRB, BNIP3L, BOLA2, BOLA3, BPGM, BRK1, BSG, BTF3, C10orf105, C19orf53, C1orf116, C3orf62, C4B, C9orf40, CA1, CA2, CA8, CAMP, CAPN12, CARM1, CASS4, CCDC124, CCDC157, CCDC167, CCDC18, CCDC66, CCDC88B, CCL3L1, CCNDBP1, CCNG1, CCT2, CD101, CD177, CD3D, CD4, CD48, CD52, CDC34, CDC42BPA, CDK19, CDK5RAP3, CDK8, CDKL5, CEBPZ, CELF2, CELF3, CENPK, CENPS-CORT, CETN2, CFAP36, CFDP1, CHCHD2, CHI3L1, CHPT1, CIITA, CISD2, CKLF, CLCN4, CLDND1, CLIC2, CLIC3, CMAS, CMBL, CNIH3, CNOT3, CNPPD1, CNTNAP2, COA8, COMMD6, COMMD8, COPS2, COPS3, COPS4, COX14, COX20, COX6A1, COX6B1, COX6C, COX7A2, COX7B, COX7C, COXFA4, CR1L, CRB1, CRBN, CREBBP, CREG1, CRYM, CST7, CSTA, CTBP2, CTNNAL1, CTSE, CTXN1, CUL4A, CUTC, CYB5A, CYSTM1, DAAM2, DAPK1, DBI, DCAF10, DCAF12, DCAF13, DCTN6, DCUN1D1, DDX11, DENND4B, DEPP1, DGLUCY, DHX29, DHX8, DMTN, DNAJA4, DNAJC6, DOCK2, DOCK5, DOCK8, DPCD, DPM1, DPM2, DPY30, DSEL, DSP, DTX4, DYNLL1, DYRK3, E2F2, EBAG9, ECSIT, EEF1B2, EEF1D, EEF1E1, EID1, EIF2A, EIF2AK1, EIF3E, EIF3J, ELAPOR1, ELL2, ELOB, ELOF1, EMC3, EP300, EPB41, EPB42, EPHB1, ERBB2, ERFE, ERH, ETFA, EXTL3, FADS2, FAH, FAM117A, FAM204A, FAM20B, FAM53B, FANK1, FAU, FAXDC2, FBRS, FBXO7, FBXO9, FCER2, FCGR3A, FECH, FGFR1OP2, FHL2, FIS1, FKBP1B, FKBP8, FLCN, FLNA, FOXO3, FOXO4, FRMD4A, FRY, FUNDC2, FZD5, GABARAPL2, GABBR1, GAD1, GADD45A, GADD45GIP1, GATA1, GCLC, GDE1, GDF15, GET3, GFOD2, GFUS, GGA3, GHITM, GID4, GIMAP7, GLG1, GLRX3, GLRX5, GMFG, GMPR, GNA12, GNAS, GPR162, GPR171, GPR183, GPX1, GPX4, GRINA, GSE1, GSK3B, GSKIP, GSPT1, GTF3A, GUK1, GYPA, GYPB, GYPC, GYPE, H2AC25, H2AJ, HACD1, HAGH, HAL, HAT1, HAUS1, HAX1, HBA1, HBA2, HBB, HBD, HBE1, HBG2, HBM, HBQ1, HBS1L, HCFC1, HCFC1R1, HDGF, HEMGN, HEPACAM2, HES6, HIGD1A, HINT1, HIRA, HK1, HK2, HLA-DOB, HMBS, HMGB2, HNRNPUL2, HP, HPGD, HPS1, HSP90AA1, HSPA5, HSPB1, HSPE1, IAH1, IDI1, IFI27, IFI27L2, IFIT1B, IFRD2, IFT20, IFT52, IFT57, IGBP1, IGF2, IGF2BP2, IGF2R, IL13RA1, IL2RB, IL40, INTS3, ISCA1, ISCU, ISL2, ITGA5, ITLN1, ITPR1, JAK1, JARID2, JAZF1, JCHAIN, JTB, JUP, KANK2, KAT2B, KAT6A, KCNC3, KCNH2, KDM6B, KEL, KLF1, KLHL21, KMT2D, KRCC1, KRT1, LAMTOR3, LAMTOR5, LANCL3, LARGE1, LARP7, LGALS3, LPAR2, LRRC2, LSM1, LSM3, LYL1, LZTFL1, MACO1, MAF1, MANBA, MAOA, MAP2K3, MAP4K5, MAST3, MBNL3, MCEMP1, MCOLN1, MCTS1, MCUR1, MDH1, MEF2C, MEF2D, METRN, METTL5, METTL9, MFSD2B, MICALL2, MID1IP1, MIMS2, MKRN1, MLC1, MMP24OS, MOSPD1, MPC2, MPP1, MPZL1, MRC2, MRPL13, MRPL14, MRPL22, MRPL27, MRPL32, MRPL40, MRPL47, MRPL51, MRPS15, MRPS18C, MRPS22, MRPS33, MSI2, MSN, MT-ND5, MTCL2, MXD4, MXI1, MYG1, MYH9, MYL4, MYL6, MYO1E, MYO9B, MZT2A, MZT2B, NAA38, NACA, NACC2, NAP1L4, NCOA4, NCOR2, NDUFA1, NDUFA13, NDUFA2, NDUFA5, NDUFA6, NDUFAF3, NDUFAF8, NDUFB2, NDUFB3, NDUFB7, NDUFB8, NDUFC1, NDUFS4, NDUFS5, NDUFV2, NEDD4L, NEDD9, NEK1, NENF, NFIC, NFIX, NGRN, NHERF1, NHS, NHSL2, NIFK, NLGN3, NLRP1, NME1, NME4, NOP58, NOTCH1, NPIPB2, NRARP, NSA2, NSD1, NSMCE2, NSUN3, NTAN1, NUAK2, NUDT1, NUDT4, NUDT4B, NUP93, OAT, OAZ1, OAZ3, ODAD4, OLA1, OPA1, OPLAH, OPTN, OR2T33, OR2T8, OR2W3, ORMDL3, OSBP2, OSBPL6, OST4, PA2G4, PAGE2, PAGE2B, PAQR9, PARK7, PARP4, PBX1, PCGF5, PCMT1, PCSK1N, PCTP, PDCD10, PDE2A, PELI1, PEX2, PFDN4, PFDN5, PGF, PGGHG, PGM2L1, PHF5A, PHLPP1, PHOSPHO1, PIK3CG, PIK3R2, PIK3R5, PIM1, PINK1, PIP5K1B, PITHD1, PLD4, PLEKHG3, PLGRKT, PLXDC2, PLXNA2, PLXND1, PNP, POC1B, POLE4, POLL, POLR1D, POLR2A, POLR2J, POLR2K, POP7, PPA1, PPIA, PPIG, PPM1A, PPME1, PPOX, PRDX1, PRDX2, PRDX5, PRDX6, PRF1, PRPF18, PRR14L, PRR5, PRRG4, PSMA2, PSMA3, PSMA6, PSMB6, PSMC2, PSMC6, PSMD9, PSME4, PSMF1, PTGDS, PTMS, PTPRF, PTRHD1, PTTG1, PYURF, R3HDM4, RAB2B, RAB3IL1, RAB3IP, RAB6B, RAD23A, RAF1, RANBP10, RAPGEF1, RASSF5, RBM34, RBM38, RBMS2, RBX1, RCOR1, RERE, RETN, REXO2, RFESD, RGCC, RGS10, RGS6, RHAG, RHCE, RHD, RIDA, RILP, RIOK2, RIOK3, RIPOR3, RLIG1, RNF10, RNF11, RNF123, RNF14, RNF182, RNF187, ROGDI, ROMO1, RPA3, RPF1, RPIA, RPL11, RPL12, RPL17, RPL21, RPL23, RPL24, RPL26, RPL26L1, RPL27, RPL27A, RPL30, RPL31, RPL32, RPL35, RPL35A, RPL36A, RPL36AL, RPL37, RPL39, RPL41, RPL5, RPL6, RPL7, RPL9, RPLP0, RPLP1, RPS10, RPS11, RPS12, RPS14, RPS15, RPS15A, RPS17, RPS18, RPS20, RPS21, RPS23, RPS24, RPS25, RPS27, RPS27A, RPS29, RPS3A, RPS7, RPS8, RPS9, RPSA2, RRAGB, RSL24D1, RTN1, RTRAF, RUNDC3A, RWDD1, S100A12, S100A8, SACK1A, SAMSN1, SAP25, SARNP, SCOC, SCRN1, SDK2, SEC11C, SEC14L4, SEC62, SELENBP1, SELENOH, SELENOK, SEMA4D, SERF2, SERPINB10, SERPINI1, SESN3, SETD1B, SF3B6, SFRP2, SGIP1, SHISA7, SHLD1, SIAH2, SIK1, SIPA1L1, SKP1, SLC14A1, SLC16A1, SLC1A2, SLC1A5, SLC22A23, SLC25A37, SLC25A39, SLC2A1, SLC2A4, SLC43A1, SLC4A1, SLC6A19, SLC6A6, SLC6A8, SLC6A9, SLC7A5, SLF1, SMAP2, SMIM10L1, SMIM24, SMIM30, SMIM5, SMOX, SNCA, SNRPD2, SNRPE, SNRPG, SNX27, SNX3, SNX4, SOD1, SOX6, SPATA2, SPEN, SPON2, SPTA1, SPTB, SRP14, SRRD, SRRM2, SRSF8, SSH2, ST13, ST6GALNAC4, STK11, STK16, STK17A, STMP1, STOML2, STRADB, STX8, SUB1, SUCLA2, SULF2, SUSD6, SVBP, SVIL, SVIP, TAF15, TAGAP, TAGLN, TAL1, TANGO2, TAX1BP1, TBC1D22B, TBC1D3G, TBCA, TBCEL, TCEA1, TCP11L2, TENT5C, TERF2IP, TESC, TFDP1, TFR2, TGFBR2, TGM2, TGOLN2, THBD, THEM5, THOC7, TIAM1, TIGD3, TIMM17B, TIMM8B, TJP2, TK1, TLCD4, TLN1, TM7SF2, TMA7, TMC5, TMCC1, TMCC2, TMCC3, TMEM126A, TMEM131, TMEM14B, TMEM14C, TMEM158, TMEM183A, TMEM245, TMEM256, TMEM258, TMEM267, TMEM63B, TMEM86B, TMOD1, TMSB10, TMTC1, TNFRSF21, TNNT1, TNRC18, TNXB, TOMM5, TOMM6, TOMM7, TP53INP2, TPGS1, TPGS2, TPM1, TPST1, TPT1, TRAK2, TRAPPC5, TRAPPC9, TRAT1, TRIM10, TRIM15, TRIM58, TROAP, TSNAXIP1, TSPAN5, TSPAN7, TSPO2, TUBG1, TXN, TXNDC17, UBA52, UBAC1, UBB, UBE2B, UBE2F, UBE2H, UBE2O, UBE2V1, UBL5, UBL7, UBN1, UBXN10, UBXN6, UCHL3, UFC1, UPF1, UQCR11, UQCRB, UQCRC2, UQCRH, UQCRHL, UQCRQ, UROD, USP12, USP19, VAT1L, VAV2, VBP1, VCF1, VCF2, VNN1, VSTM2L, VTI1B, WDFY4, WDR26, WDR45, WLS, WWC3, XK, XPO7, YBX3, YIPF2, YIPF6, YOD1, YPEL4, ZC3H15, ZC3H4, ZDHHC2, ZDHHC3, ZFAND4, ZMAT2, ZMIZ1, ZNF23, ZNF346, ZNF618, ZNF652, ZNF653, ZNHIT1, ZSWIM8

Column: advancesADV2021005360-suppl1.xlsx-SNGL-FDR_0_05_UP_n_538
Caption: Click here for additional data file
Genes (460): A4GALT, ABCG2, ACKR1, ACP1, ACP5, ACRBP, ADIPOR1, AHSP, AKAP19, ANKH, ANP32B, AP2S1, AQP10, ARG1, ARL4A, ARMH1, ASCC2, ATP5F1D, ATP5F1E, ATP5ME, ATP5MF, ATP5MG, ATP5MJ, ATP5MK, ATP5PF, ATP5PO, ATP6V0C, B4GALT3, BABAM1, BAG1, BBLN, BBOF1, BCL2A1, BEX3, BLOC1S1, BLVRB, BNIP3L, BSG, BTF3, C19orf53, C4A, C4B, C9orf78, CA2, CAMTA1, CARHSP1, CCDC124, CD3D, CD52, CDC34, CFAP161, CHCHD2, CHPT1, CHST8, CISD2, CLDN5, CMBL, CMTM5, CNPPD1, COA8, COMMD6, COPS3, COPS4, COPS9, COX6A1, COX6B1, COX6C, COX7A2, COX7A2L, COX7B, COX7C, COXFA4, CR1L, CREG1, CRYM, CSTA, CTNNAL1, CTTN, DBI, DCAF12, DMTN, DNAJA4, DPCD, DPM2, DYNLL1, DYRK3, ECSIT, EEF1B2, EEF1D, EEF1E1, EGFL7, EIF1, EIF3K, ELOB, EMC3, EMID1, ENKUR, EPB42, ERFE, ESPN, FAHD1, FAM117A, FAM174C, FAM187A, FAU, FAXDC2, FBXO7, FBXO9, FGFR1OP2, FHL2, FIS1, FKBP1B, FKBP8, FLACC1, FN3K, FRMD4A, FTL, FUNDC2, GADD45A, GADD45GIP1, GATA1, GDE1, GDF15, GFI1B, GLRX5, GMPR, GNA12, GNG11, GP1BB, GP9, GPR146, GPR183, GPX1, GPX4, GTF3A, GUK1, GYPA, GYPC, H1-2, H2AC25, H2AC8, H2AJ, H2BC11, H3C10, H4C8, HAGH, HBA1, HBA2, HBB, HBG2, HBM, HBQ1, HDGF, HINT1, HMBS, HPS1, HSPB1, IFI27L2, IFIT1B, IFT52, IGF2, IGF2BP2, ISCA1, ITLN1, JAZF1, JTB, KCNH2, KEL, KLF1, KLRB1, KRT8, LAMTOR5, LGALS3, LIN28A, LMOD1, LSM1, LSM7, LYL1, MAF1, MAP2K3, MBNL3, MCEMP1, MCOLN1, MCUR1, MFAP3L, MFSD2B, MIMS2, MKRN1, MMD, MPC2, MPP1, MRPL11, MRPL14, MRPL22, MRPL23, MRPL32, MRPL36, MRPL53, MRPS21, MT-CO2, MT-ND3, MTURN, MXD4, MXI1, MYEOV, MYG1, MYL4, MYL6, MYL9, MYLK, MZT2A, MZT2B, NAA38, NDUFA1, NDUFA13, NDUFA2, NDUFA6, NDUFB11, NDUFB2, NDUFB7, NDUFS4, NDUFS5, NEDD4L, NENF, NFIA, NFIX, NINJ2, NME1, NME3, NPRL3, NRGN, NTAN1, NUDT1, NUDT4, NUDT4B, OAZ1, OCIAD2, ODAD4, OPTN, OR2W3, OST4, PA2G4, PAGE2B, PARK7, PARVB, PBX1, PCGF5, PCSK1N, PCYT1B, PF4, PF4V1, PFDN4, PFDN5, PGF, PHOSPHO1, PIK3R2, PINK1, PIP4K2A, PITHD1, PLEK2, PLVAP, PNMA3, PNP, PNPLA2, POLE4, POLL, POLR1D, POLR2J, PPBP, PPM1A, PPP2R5B, PRDX2, PRDX5, PRDX6, PRR7, PSMA2, PSMD9, PSMF1, PTCRA, PTMS, PTPRN, PTRHD1, PTTG1, PVALB, R3HDM4, RAB6B, RAD23A, RBX1, REXO2, RFESD, RFNG, RGCC, RGS10, RGS6, RHAG, RHCE, RILP, RIOK3, RIPOR3, RNF10, RNF11, RNF175, RNF187, ROGDI, ROMO1, RPL11, RPL12, RPL17, RPL18A, RPL21, RPL23, RPL24, RPL26, RPL27, RPL27A, RPL28, RPL29, RPL30, RPL31, RPL32, RPL34, RPL35, RPL35A, RPL36, RPL36A, RPL36AL, RPL37, RPL38, RPL39, RPL41, RPL6, RPL7, RPL9, RPLP0, RPLP1, RPLP2, RPS10, RPS11, RPS12, RPS14, RPS15, RPS15A, RPS17, RPS18, RPS20, RPS21, RPS25, RPS27, RPS27A, RPS28, RPS29, RPS3A, RPS5, RPS6, RPS7, RPS8, RPS9, RUNDC3A, RWDD1, S100A8, SACK1A, SAMD14, SCOC, SEC62, SELENOK, SERF2, SESN3, SFRP2, SGIP1, SH3BGRL2, SHARPIN, SKP1, SLC14A1, SLC1A5, SLC22A16, SLC25A37, SLC25A39, SLC2A1, SLC6A19, SLC7A5, SMIM24, SMIM5, SMOX, SNRPD2, SNRPE, SNX3, SOD1, SPAG7, SPSB3, SRP14, SRRD, SSR4, ST13, ST6GALNAC4, STMP1, SUB1, SVBP, TAL1, TCEAL8, TESC, THEM5, THOC7, TIMM8B, TK1, TLCD4, TMA7, TMC5, TMCC2, TMEM14B, TMEM14C, TMEM256, TMEM40, TMEM63B, TMEM86B, TMOD1, TMPRSS9, TMSB4Y, TNFRSF18, TNFRSF4, TNXB, TOMM6, TOMM7, TPGS2, TPM1, TPT1, TRAPPC2B, TRAPPC5, TRIM10, TRIM58, TSPAN33, TSPAN5, TSPAN7, TSPO2, TSR3, TUBA8, TUBB2A, TUBB2B, TUBB4B, TXN, UBA52, UBB, UBL5, UBXN6, UFC1, UQCR11, UQCRB, UQCRH, UQCRQ, UXT, VCF1, VCF2, WDR45, YBX1, YBX3, YIF1B, YOD1, YPEL4, ZDHHC11B, ZDHHC2, ZMAT2

Column: advancesADV2021005360-suppl1.xlsx-SNGL-FDR_0_05_DOWN_n_101
Caption: Click here for additional data file
Genes (87): ADARB2, ADGRE2, ADGRG1, ADGRG5, ALOX15, ARID1A, ARL17A, AVIL, BACH1, BAZ2A, BCL2L11, BICRAL, C10orf105, C3AR1, CBL, CD300E, CDKN1C, CEMIP2, CIITA, CLEC4F, CSF2RB, CX3CR1, DNAJC13, DOCK8, EIF2AK2, EP300, ERAP2, FAM168A, FCHSD2, FOXK1, FRY, FYCO1, GCC1, GNLY, GPR107, HEATR5B, HERC3, HIVEP1, HIVEP2, HLA-DQA2, IQCE, IQGAP1, IRF2BPL, JUP, KANSL1, KAT6A, KDM2A, KDM5C, KDM6A, KMT2D, LIAT1, LRRK1, MAML1, MED13L, MIDEAS, MTMR4, NCOA6, NOTCH2, PALM2AKAP2, PARP14, PDPK1, PHF3, PIK3AP1, PIK3CG, PLAGL2, PLEKHA2, PRF1, PRR14L, RAP1GAP2, RBM43, REL, RNF213, SCARF1, SCRN1, SETX, SMC1A, SMCR8, SPEN, SRCAP, SUSD6, TAGAP, THBD, TRANK1, TRIM5, VDR, ZMIZ1, ZZEF1

Column: advancesADV2021005360-suppl1.xlsx-SNGL-FDR_0_05_ALL_n_639
Caption: Click here for additional data file
Genes (547): A4GALT, ABCG2, ACKR1, ACP1, ACP5, ACRBP, ADARB2, ADGRE2, ADGRG1, ADGRG5, ADIPOR1, AHSP, AKAP19, ALOX15, ANKH, ANP32B, AP2S1, AQP10, ARG1, ARID1A, ARL17A, ARL4A, ARMH1, ASCC2, ATP5F1D, ATP5F1E, ATP5ME, ATP5MF, ATP5MG, ATP5MJ, ATP5MK, ATP5PF, ATP5PO, ATP6V0C, AVIL, B4GALT3, BABAM1, BACH1, BAG1, BAZ2A, BBLN, BBOF1, BCL2A1, BCL2L11, BEX3, BICRAL, BLOC1S1, BLVRB, BNIP3L, BSG, BTF3, C10orf105, C19orf53, C3AR1, C4A, C4B, C9orf78, CA2, CAMTA1, CARHSP1, CBL, CCDC124, CD300E, CD3D, CD52, CDC34, CDKN1C, CEMIP2, CFAP161, CHCHD2, CHPT1, CHST8, CIITA, CISD2, CLDN5, CLEC4F, CMBL, CMTM5, CNPPD1, COA8, COMMD6, COPS3, COPS4, COPS9, COX6A1, COX6B1, COX6C, COX7A2, COX7A2L, COX7B, COX7C, COXFA4, CR1L, CREG1, CRYM, CSF2RB, CSTA, CTNNAL1, CTTN, CX3CR1, DBI, DCAF12, DMTN, DNAJA4, DNAJC13, DOCK8, DPCD, DPM2, DYNLL1, DYRK3, ECSIT, EEF1B2, EEF1D, EEF1E1, EGFL7, EIF1, EIF2AK2, EIF3K, ELOB, EMC3, EMID1, ENKUR, EP300, EPB42, ERAP2, ERFE, ESPN, FAHD1, FAM117A, FAM168A, FAM174C, FAM187A, FAU, FAXDC2, FBXO7, FBXO9, FCHSD2, FGFR1OP2, FHL2, FIS1, FKBP1B, FKBP8, FLACC1, FN3K, FOXK1, FRMD4A, FRY, FTL, FUNDC2, FYCO1, GADD45A, GADD45GIP1, GATA1, GCC1, GDE1, GDF15, GFI1B, GLRX5, GMPR, GNA12, GNG11, GNLY, GP1BB, GP9, GPR107, GPR146, GPR183, GPX1, GPX4, GTF3A, GUK1, GYPA, GYPC, H1-2, H2AC25, H2AC8, H2AJ, H2BC11, H3C10, H4C8, HAGH, HBA1, HBA2, HBB, HBG2, HBM, HBQ1, HDGF, HEATR5B, HERC3, HINT1, HIVEP1, HIVEP2, HLA-DQA2, HMBS, HPS1, HSPB1, IFI27L2, IFIT1B, IFT52, IGF2, IGF2BP2, IQCE, IQGAP1, IRF2BPL, ISCA1, ITLN1, JAZF1, JTB, JUP, KANSL1, KAT6A, KCNH2, KDM2A, KDM5C, KDM6A, KEL, KLF1, KLRB1, KMT2D, KRT8, LAMTOR5, LGALS3, LIAT1, LIN28A, LMOD1, LRRK1, LSM1, LSM7, LYL1, MAF1, MAML1, MAP2K3, MBNL3, MCEMP1, MCOLN1, MCUR1, MED13L, MFAP3L, MFSD2B, MIDEAS, MIMS2, MKRN1, MMD, MPC2, MPP1, MRPL11, MRPL14, MRPL22, MRPL23, MRPL32, MRPL36, MRPL53, MRPS21, MT-CO2, MT-ND3, MTMR4, MTURN, MXD4, MXI1, MYEOV, MYG1, MYL4, MYL6, MYL9, MYLK, MZT2A, MZT2B, NAA38, NCOA6, NDUFA1, NDUFA13, NDUFA2, NDUFA6, NDUFB11, NDUFB2, NDUFB7, NDUFS4, NDUFS5, NEDD4L, NENF, NFIA, NFIX, NINJ2, NME1, NME3, NOTCH2, NPRL3, NRGN, NTAN1, NUDT1, NUDT4, NUDT4B, OAZ1, OCIAD2, ODAD4, OPTN, OR2W3, OST4, PA2G4, PAGE2B, PALM2AKAP2, PARK7, PARP14, PARVB, PBX1, PCGF5, PCSK1N, PCYT1B, PDPK1, PF4, PF4V1, PFDN4, PFDN5, PGF, PHF3, PHOSPHO1, PIK3AP1, PIK3CG, PIK3R2, PINK1, PIP4K2A, PITHD1, PLAGL2, PLEK2, PLEKHA2, PLVAP, PNMA3, PNP, PNPLA2, POLE4, POLL, POLR1D, POLR2J, PPBP, PPM1A, PPP2R5B, PRDX2, PRDX5, PRDX6, PRF1, PRR14L, PRR7, PSMA2, PSMD9, PSMF1, PTCRA, PTMS, PTPRN, PTRHD1, PTTG1, PVALB, R3HDM4, RAB6B, RAD23A, RAP1GAP2, RBM43, RBX1, REL, REXO2, RFESD, RFNG, RGCC, RGS10, RGS6, RHAG, RHCE, RILP, RIOK3, RIPOR3, RNF10, RNF11, RNF175, RNF187, RNF213, ROGDI, ROMO1, RPL11, RPL12, RPL17, RPL18A, RPL21, RPL23, RPL24, RPL26, RPL27, RPL27A, RPL28, RPL29, RPL30, RPL31, RPL32, RPL34, RPL35, RPL35A, RPL36, RPL36A, RPL36AL, RPL37, RPL38, RPL39, RPL41, RPL6, RPL7, RPL9, RPLP0, RPLP1, RPLP2, RPS10, RPS11, RPS12, RPS14, RPS15, RPS15A, RPS17, RPS18, RPS20, RPS21, RPS25, RPS27, RPS27A, RPS28, RPS29, RPS3A, RPS5, RPS6, RPS7, RPS8, RPS9, RUNDC3A, RWDD1, S100A8, SACK1A, SAMD14, SCARF1, SCOC, SCRN1, SEC62, SELENOK, SERF2, SESN3, SETX, SFRP2, SGIP1, SH3BGRL2, SHARPIN, SKP1, SLC14A1, SLC1A5, SLC22A16, SLC25A37, SLC25A39, SLC2A1, SLC6A19, SLC7A5, SMC1A, SMCR8, SMIM24, SMIM5, SMOX, SNRPD2, SNRPE, SNX3, SOD1, SPAG7, SPEN, SPSB3, SRCAP, SRP14, SRRD, SSR4, ST13, ST6GALNAC4, STMP1, SUB1, SUSD6, SVBP, TAGAP, TAL1, TCEAL8, TESC, THBD, THEM5, THOC7, TIMM8B, TK1, TLCD4, TMA7, TMC5, TMCC2, TMEM14B, TMEM14C, TMEM256, TMEM40, TMEM63B, TMEM86B, TMOD1, TMPRSS9, TMSB4Y, TNFRSF18, TNFRSF4, TNXB, TOMM6, TOMM7, TPGS2, TPM1, TPT1, TRANK1, TRAPPC2B, TRAPPC5, TRIM10, TRIM5, TRIM58, TSPAN33, TSPAN5, TSPAN7, TSPO2, TSR3, TUBA8, TUBB2A, TUBB2B, TUBB4B, TXN, UBA52, UBB, UBL5, UBXN6, UFC1, UQCR11, UQCRB, UQCRH, UQCRQ, UXT, VCF1, VCF2, VDR, WDR45, YBX1, YBX3, YIF1B, YOD1, YPEL4, ZDHHC11B, ZDHHC2, ZMAT2, ZMIZ1, ZZEF1
